Paper: PMC10623736 (part 2 of 2)
Gene lists read by software from the paper's tables and supplementary files (Rummagene). Names were converted to human gene symbols, whatever the organism studied; row order is not kept.

Column: 40246_2023_545_MOESM4_ESM.xlsx-B_A3SS_sigEvents-Unnamed_2
Genes (359): AARSD1, ABCD4, ACAD11, ACAD9, ACADVL, ACBD4, ACCS, ACO2, ACP5, ACTB, ACTG1, ACTG2, ACTN1, ADAM15, ADAMTSL2, ADSS1, AIFM1, AKAP8L, ALDH2, AMD1, ANAPC2, ANAPC7, ANKRD13D, ANKRD16, ANKRD54, ANPEP, ARFGAP1, ARFGEF2, ARHGEF38, ARL16, ARMCX6, ASAP3, ASL, ATAT1, ATF3, ATG2A, ATP10D, ATP5PO, ATP6AP1, ATP6V0A1, ATXN2, BAP1, BAZ1A, BBS2, BPHL, BTN3A2, BUD23, C1orf174, C4orf36, CALM3, CAMKK2, CCDC159, CCDC9, CCL4L2, CCNL2, CD177, CD40, CD63, CD74, CDC42, CDK16, CENPT, CEP290, CHKB, CHMP1A, CHN2, CIB1, CIPC, CLK2, COG4, COMMD4, COQ9, CORO1B, CPNE1, CRACR2B, CREB3L4, CRELD1, CRYZL1, CSDE1, CTBP1, CTDSP2, CTPS1, CTSA, CTSF, CTSH, CUEDC1, CYB5R1, CYBC1, CYP4F12, DDIT3, DDX39B, DDX41, DDX5, DDX60, DENND1C, DGKZ, DHPS, DIS3L, DLGAP4, DNPEP, DOCK5, DPM1, DYNC1I1, DYNLRB2, DYRK1B, EBF4, ECHDC2, EEF1D, EGLN1, EIF4B, ELN, EPHX1, EPN3, ERCC1, ERGIC1, ESYT2, EVL, EXOSC2, EXOSC8, FAAH, FAM3A, FBP1, FBXO11, FIP1L1, FLNA, FLOT1, FTH1, FXYD3, FYRD1, GAA, GAK, GALT, GARNL3, GCAT, GGT1, GIGYF1, GLI4, GPAA1, GPRASP2, GRIPAP1, GSS, GSTM4, GSTZ1, GUK1, HDAC5, HDAC8, HDGFL2, HECTD4, HNRNPA2B1, HSPB1, HTD2, IDH3A, IFT122, IFT172, INPPL1, INTS11, INVS, IP6K2, IRF9, IRX4, IVD, KDM5B, KDM5D, KDM6A, KLC4, KLHL36, KLK11, KLK2, KLK3, KMT2B, KRTCAP2, KTN1, LAS1L, LDLR, LDLRAD4, LETM1, LRRC75B, LST1, LTBP3, LUC7L3, MAN1B1, MARK3, MBNL1, MED15, MED24, MELTF, MFGE8, MOV10, MPPE1, MPV17L2, MRPL48, MRTO4, MSL1, MSMB, MTFR1L, MYO1C, NACA, NAPRT, NDRG1, NDUFA10, NDUFS2, NDUFS8, NMRAL1, NONO, NOP56, NOSIP, NPHP3, NPM1, NPTN, NR4A1, NSFL1C, NT5DC1, NUCB1, NUP188, OPLAH, ORC2, OS9, OXA1L, P4HB, PABPC1L, PAXX, PCBP2, PCNX4, PDLIM7, PFDN5, PHB2, PIGO, PKD2, PKNOX1, PLA2G4C, POLR2F, POMGNT1, PPIL2, PPP2CB, PPP4C, PRDM8, PRDX2, PRKACA, PRKAG1, PSMA7, PSMC5, PTGES3L-AARSD1, PTGS2, PTPN6, PYROXD2, RAB34, RABGGTA, RAF1, RALGDS, RALGPS1, RANBP3, RAP1GAP, RBM23, RBM25, REC8, RELA, RHBDF1, RIPK1, RNF181, RNF32, RNF40, RPL10A, RPL35A, RPS15A, RPS18, RPS20, RPS6KA1, RPS9, RSAD1, RSRP1, RYR3, SANBR, SAT2, SBF1, SCRN2, SCYL1, SEL1L3, SEMA4A, SEPTIN2, SET, SETD4, SF1, SGSH, SGSM3, SH3GLB2, SHKBP1, SKIC8, SLAMF8, SLC14A1, SLC2A10, SLC44A1, SLC44A4, SLC4A2, SLC7A8, SMARCC2, SMTN, SNRNP25, SNX14, SORBS1, SORL1, SPDEF, SQSTM1, SRSF5, SSR2, STAB1, STAT1, STAT6, STT3A, SUGP2, SUPT7L, SYS1, SYVN1, TAF15, TAF6L, TBL2, TCEA3, TCF25, TCIRG1, TECR, THAP3, TIMM44, TLE5, TMBIM4, TMEM138, TMEM176B, TMEM91, TMUB1, TNRC6C, TPP1, TPT1, TRIM26, TRIP10, TRPM8, TSEN2, TUBGCP2, TXNIP, TYMP, UBALD1, UBE2I, UHRF2, UPF3A, USF2, USP36, UXT, VAMP1, VPS51, WDR13, WDR45, WDR77, WSB1, XPC, ZC3H12A, ZDHHC1, ZNF107, ZNF236, ZNF385B, ZNF559, ZNF561, ZNF7

Column: 40246_2023_545_MOESM4_ESM.xlsx-C_A5SS_sigEvent-Unnamed_1; 40246_2023_545_MOESM4_ESM.xlsx-C_A5SS_sigEvent-Unnamed_2
Genes (159): ABCD4, ACTG2, ADAM15, AKAP8L, ALG12, ANPEP, APEX1, APOL4, AQP3, ARHGAP26, ARHGAP27, ASAH1, ATG4B, ATOSA, ATP2C1, ATRX, AUP1, BCL3, CARTPT, CEP43, CERS5, CES2, CHMP4A, CLASRP, CLMN, CLPX, CNRIP1, COG1, COL16A1, CRAT, CRELD1, CTSH, CTTNBP2, DDX19A, DDX56, DENND2B, DHTKD1, DNAJC9, DPAGT1, DPF2, DPH2, E2F4, ECHDC2, EEF2K, EIF5A, ELN, ERMAP, ESD, EVPL, FBXL2, FBXO17, FDPS, FES, FKBP10, FLAD1, FXYD3, FYRD1, GADD45B, GDAP1, GGT1, GMPPA, GPT2, GSK3A, GSTM2, GTF2IRD1, HES1, HEXA, HGS, HLA-F, HNRNPA1, HNRNPA2B1, HNRNPD, IFT52, IL17RC, IP6K2, IRF3, IRF9, ITFG2, ITGAV, KANK1, KAT2A, KCNN4, KDM5B, KLK3, KMT2C, KPTN, LARP1, LAS1L, LPIN3, LRPPRC, LUC7L, LYSMD2, MARS1, MGME1, MICAL1, MIGA2, MKNK1, MPDU1, MRPL28, NAA38, NDRG1, NEK9, NOP56, NOVA1, NR4A1, NSUN6, NT5C, NT5DC3, NUP98, P3H1, PCID2, PLEKHS1, PLPP5, PRKCSH, RBM3, RDH11, REC8, REPS1, RHBDF1, RPL5, RSRP1, SEZ6L2, SF3A2, SGCE, SGIP1, SINHCAF, SLC35E2B, SNF8, SNTA1, SNX14, SPEG, SRSF1, SRSF7, SUN2, SYNJ2, TAF10, TAF6L, TAGLN, TAPBP, TBC1D20, THBS1, TMEM14B, TMEM175, TMEM245, TMPRSS2, TNFSF13, TPM1, TPM2, TRPV2, TSEN54, TXNRD2, VPS39, WDR26, XBP1, ZBTB4, ZCCHC9, ZNF181, ZNF552, ZPR1

Column: 40246_2023_545_MOESM4_ESM.xlsx-D_MXE_sigEvents-Unnamed_1; 40246_2023_545_MOESM4_ESM.xlsx-D_MXE_sigEvents-Unnamed_2
Genes (63): ACP3, ANXA5, ARPC2, ATP8A1, BMAL1, CASP10, CD44, CEPT1, CNDP2, COMMD6, CPD, CPNE4, CYP20A1, DDX17, DDX24, DDX46, ECHDC2, ECHS1, EIF5B, ERGIC1, ESRP2, EYA3, FAM228B, FLNA, FOLH1, GIGYF2, GNAS, GRINA, HLA-DPA1, HNRNPH1, IKZF3, KLK2, KLK3, KTN1, LRRC69, LTAP1, LTBP4, MTSS2, MYH11, NPRL2, OMA1, OR51E2, PDE9A, PDLIM3, PIGP, PLPP1, POLL, POLRMT, PRPF38B, PYROXD2, RPS24, SERF2, SFRP4, SLC14A1, SORBS2, ST3GAL6, TMC4, TMEM175, TMEM50B, ZDHHC9, ZNF266, ZNF577, ZNF589

Column: 40246_2023_545_MOESM4_ESM.xlsx-E_RI_sigEvents-Unnamed_1; 40246_2023_545_MOESM4_ESM.xlsx-E_RI_sigEvents-Unnamed_2
Genes (1620): A2M, AAAS, AAMP, AARS1, AARSD1, ABCA2, ABCB6, ABCC10, ABCC9, ABCF1, ABCF3, ABCG1, ABHD1, ABHD11, ABHD14A-ACY1, ABHD16A, ABHD17A, ACAA1, ACAD10, ACAD11, ACAD9, ACADM, ACADVL, ACAP3, ACD, ACIN1, ACO2, ACP1, ACP5, ACP6, ACSL3, ACTA2, ACTB, ACTG1, ACTG2, ACTN1, ACTR10, ACTR1B, ACTR3, ACY1, ADAM33, ADAMTS1, ADAMTS9, ADAMTSL5, ADAR, ADCY4, ADCY6, ADGRF5, ADRM1, ADSL, AEBP1, AK2, AKAP8, AKAP8L, AKR1A1, AKT1, AKT2, ALDH6A1, ALDOA, ALG3, ALOX15B, ALS2, ALS2CL, AMD1, AMPD2, AMT, AMZ2, ANAPC5, ANK2, ANKRD13D, ANKRD37, ANKRD49, ANKRD52, ANKRD54, ANKZF1, ANO7, ANO9, AP1G2, AP2M1, AP3D1, AP3M2, AP4M1, AP5Z1, APBA3, APBB1, APBB3, APEH, APEX1, APH1A, APRT, AQP3, ARAP1, AREL1, ARF5, ARFGEF2, ARFIP2, ARGLU1, ARHGAP4, ARHGEF15, ARHGEF16, ARHGEF4, ARHGEF40, ARHGEF7, ARID5A, ARL16, ARL2, ARL6IP4, ARMC9, ARMCX4, ARPC3, ARRDC1, ARSA, ASAP3, ASCC2, ASL, ATAT1, ATG2A, ATP13A1, ATP13A2, ATP1A1, ATP2A2, ATP5IF1, ATP5MC3, ATP6V0B, ATP8B1, ATXN2L, ATXN7L2, AUP1, AXIN1, B2M, BAG6, BAIAP2, BAIAP3, BAP1, BAX, BAZ2A, BBS1, BBS2, BCAM, BCAT2, BCL3, BCL7C, BDH2, BECN1, BGLAP, BHLHE40, BICDL2, BIRC2, BLVRB, BRAT1, BRD2, BRF1, BSCL2, BTF3, BTN3A2, BTN3A3, BUD23, C1R, C1S, C1orf162, C1orf174, C6orf136, C8orf82, C9orf78, CACNB3, CALCOCO1, CALM2, CALM3, CAMK1, CAMK2G, CANT1, CAPN1, CAPN11, CAPN2, CAPNS1, CARD19, CARD8, CARS2, CASC3, CBLC, CC2D1A, CC2D1B, CCAR1, CCAR2, CCDC159, CCDC28B, CCDC3, CCDC40, CCDC47, CCHCR1, CCL4L2, CCN1, CCNDBP1, CCNI, CCNK, CCNL2, CCS, CD151, CD300A, CD46, CD55, CD63, CD74, CD9, CDC42SE1, CDK10, CDK11B, CDK16, CDK20, CDK5RAP2, CDK5RAP3, CELSR1, CENPT, CENPX, CEP104, CEP295, CERS2, CERS4, CFAP119, CFAP298, CFB, CFL1, CHD3, CHD4, CHD6, CHKB, CHRD, CIAO1, CIAO2B, CIMAP1B, CIRBP, CKB, CLASRP, CLCN7, CLIP4, CLK1, CLK2, CLK3, CLMN, CLN3, CLPB, CMIP, CMTR1, CNBP, CNKSR1, CNN1, CNOT12, CNOT3, CNPPD1, CNPY4, CNTRL, CNTROB, COG4, COG5, COL16A1, COL18A1, COL1A2, COL4A2, COL6A1, COL7A1, COL9A2, COL9A3, COLEC12, COMMD3, COMMD3-BMI1, COMMD4, COMMD7, COPA, COPB2, COPE, COPG1, COPS5, COPS6, COQ10A, COQ6, COQ8A, COQ8B, CORO1A, CORO1B, COX20, COX4I1, CPLANE1, CPNE1, CPNE2, CPNE6, CPSF1, CPSF7, CRACR2B, CRAT, CREB3, CREB3L1, CREB3L4, CRELD1, CRIP2, CRTC2, CRYAB, CSDE1, CSF1R, CSK, CSNK2A1, CSRP1, CTDNEP1, CTNNB1, CTNND1, CTNS, CTSA, CTSF, CTSH, CTSL, CTSW, CUEDC1, CUEDC2, CUL1, CUL7, CUTA, CWC15, CXCL2, CXXC1, CYB5A, CYB5D1, CYB5R1, CYB5R3, CYP3A5, CYP4F12, CYTH4, DACT3, DALRD3, DAZAP1, DBNL, DCAF15, DCST2, DCTN1, DCTN2, DCUN1D5, DCXR, DDB1, DDB2, DDHD2, DDIT3, DDX1, DDX17, DDX23, DDX24, DDX27, DDX39B, DDX3X, DDX41, DDX47, DDX5, DDX51, DDX55, DENND11, DENND4C, DENND5A, DENND6A, DGAT1, DGCR8, DGKA, DGKQ, DGKZ, DHPS, DHX30, DHX32, DHX57, DICER1, DLG1, DMAP1, DMKN, DMPK, DMTN, DMXL1, DNAJA3, DNAJB1, DNAJB11, DNAJC11, DNAJC19, DNAJC4, DOCK6, DOP1B, DPAGT1, DPF2, DPH1, DPM2, DPP4, DPP7, DPP9, DRG2, DSN1, DUS1L, DUS3L, DVL1, DVL2, DVL3, DXO, DYNC1H1, DYNC1I2, DYNLL1, DZIP3, E2F4, ECH1, ECHDC2, ECM1, EDC4, EDEM3, EEF1A1, EEF1B2, EEF1D, EFCAB14, EFEMP2, EFNA1, EFS, EFTUD2, EHF, EHMT2, EIF1, EIF2B4, EIF2B5, EIF2D, EIF3B, EIF3D, EIF3E, EIF3I, EIF3M, EIF4A1, EIF4A2, EIF4A3, EIF4G2, ELAC2, ELAPOR1, ELF3, ELMO2, ELMOD3, ELN, ELOB, ELOVL1, EMC9, EMCN, EML3, ENKD1, ENTREP1, ENTREP3, EPHB6, EPRS1, ERAL1, ERBB3, ERBIN, ERCC1, ERCC3, ESYT1, EWSR1, EXOSC2, EXOSC8, EXOSC9, FAAH, FADS3, FAHD2A, FAM219B, FAM3A, FAM50A, FAN1, FANCA, FANCG, FANK1, FARSA, FASTK, FBH1, FBL, FBXL6, FBXO11, FBXO9, FBXW7, FCHSD1, FCSK, FDPS, FERMT3, FES, FGD3, FGFR1, FHIP2B, FIBP, FIG4, FIP1L1, FIS1, FKBP15, FKBP2, FLAD1, FLII, FLNA, FLNB, FLOT1, FMNL1, FMO4, FN1, FOXRED1, FTH1, FTSJ3, FUS, FXYD1, FXYD3, FZR1, G3BP1, G3BP2, GABARAP, GADD45B, GADD45G, GAK, GALE, GALK1, GALT, GAPDH, GARS1, GATB, GBA1, GBA2, GBF1, GCA, GCAT, GDI1, GDI2, GFUS, GGA3, GGCX, GIGYF2, GIT1, GK5, GLA, GLG1, GLMP, GLT8D1, GLUD1, GLYR1, GMPPA, GMPR2, GNAS, GNB1, GNB2, GNL1, GNL3, GNPTG, GOLGA2, GOLGB1, GORAB, GORASP1, GOT1, GOT2, GPAA1, GPC1, GPI, GPR108, GPR137, GPS1, GPS2, GPT, GPX3, GPX4, GRB7, GRHL2, GRINA, GRIPAP1, GRK2, GRSF1, GSDMD, GSS, GSTK1, GSTZ1, GTF2H4, GTF3C1, GTF3C2, GTPBP2, GTPBP4, GTPBP6, GUK1, H2AZ1, HACL2, HADH, HARS1, HAUS5, HAX1, HCFC1R1, HDAC1, HDAC10, HDAC5, HDAC6, HDLBP, HECTD3, HEMK1, HEPH, HES1, HES4, HEXA, HEXD, HFE, HGS, HID1, HLA-A, HLA-DMB, HLA-DPB1, HLA-E, HMG20B, HMGB1, HMGN1, HMGN2, HNRNPA1, HNRNPA2B1, HNRNPA3, HNRNPAB, HNRNPC, HNRNPH1, HNRNPH3, HNRNPU, HOOK2, HPN, HPS1, HPS4, HSD11B2, HSD17B10, HSD17B4, HSD17B8, HSF1, HSF4, HSH2D, HSP90AA1, HSP90AB1, HSP90B1, HSPA8, HSPA9, HSPD1, HSPE1, HSPG2, HTRA2, HYI, HYPK, IARS1, IDH2, IDH3B, IDI1, IFI16, IFNAR2, IFT122, IFT140, IFT172, IFT22, IFT43, IK, IL11RA, IL17RA, IL17RB, IL17RC, ILK, IMPDH2, ING4, INO80, INPPL1, INTS11, INTS3, INTS8, INVS, IPO4, IPO9, IQSEC3, IRF3, IRF7, IRF9, ISYNA1, ITFG2, ITGA5, ITGA7, ITGAM, ITGB7, ITPRID2, ITSN2, JAG1, JMJD7-PLA2G4B, JTB, KANK1, KAT2B, KAT6B, KAT8, KATNB1, KBTBD2, KCNN4, KCTD3, KDM1A, KDM3A, KDM3B, KDM5B, KDM5C, KDM6B, KHDC4, KIAA0319L, KIAA1191, KIAA1217, KIF22, KIF2A, KIF5C, KIFC2, KIZ, KLC2, KLC3, KLF4, KLHDC2, KLHDC9, KLHL21, KLK11, KLK15, KLK2, KLK3, KMT2C, KNDC1, KPNB1, KRI1, KRIT1, KRT15, KRT17, KRT18, KRT8, KRTCAP2, KRTCAP3, LAG3, LAMB1, LAMB2, LARS1, LAS1L, LCN2, LETMD1, LGALS4, LIG3, LIMD2, LIN37, LIPE, LLGL1, LLGL2, LMBR1L, LMF2, LMNA, LMO7, LPCAT4, LRCH4, LRP1, LRPPRC, LRRC46, LSR, LTA4H, LTBP3, LUC7L, LUC7L3, LYPLA2, LYRM9, LZTR1, MACF1, MAD2L2, MAEA, MAGED1, MALT1, MAN1B1, MAN2A2, MAN2B1, MAN2C1, MAP2K2, MAP3K14, MAP3K6, MAP4K2, MAP7D1, MAPK15, MAPK8IP3, MAPKAPK2, MARCHF6, MARS1, MAT2A, MAT2B, MAZ, MBD1, MCAM, MCM7, MCOLN1, MCRIP1, MCRIP2, MDN1, MED12, MED17, MED25, MED8, MEN1, METTL17, METTL26, METTL3, MFGE8, MFN1, MFSD8, MGAT4B, MIA3, MIB2, MICAL1, MICALL1, MICALL2, MICU2, MIDEAS, MIER1, MIIP, MINK1, MITD1, MKRN1, MKS1, MLF2, MLKL, MLLT10, MLX, MMS19, MOB2, MOCS2, MORF4L1, MOSPD3, MOV10, MPDU1, MPDZ, MPV17, MRNIP, MRPL20, MRPL24, MRPL28, MRPL4, MRPL55, MRPS22, MS4A1, MSH6, MSL3, MSTO1, MT2A, MTA1, MTA2, MTCH1, MTF2, MTG1, MTX1, MUS81, MUTYH, MX1, MXRA8, MYL6, MYLK, MYNN, MYO15B, MYO18A, MYO1C, NAA10, NACC1, NADK, NAGK, NAGPA, NAMPT, NAPEPLD, NAPRT, NARF, NARS1, NARS2, NBPF26, NCAPD3, NCBP2, NCF4, NCOA3, NCSTN, NDRG2, NDST2, NDUFA10, NDUFA11, NDUFA5, NDUFB10, NDUFS2, NDUFS3, NDUFV1, NECAB3, NECAP1, NEDD8, NEIL1, NEK9, NELFCD, NELFE, NEU1, NFATC4, NFE2L2, NFKB2, NFKBIA, NGDN, NHERF2, NIP7, NIPAL3, NIT1, NIT2, NLRP1, NME3, NME4, NMRAL1, NMT1, NMT2, NOL10, NOL8, NONO, NOP2, NOP53, NOP56, NOSIP, NOXA1, NPDC1, NPEPPS, NPHP1, NPR2, NPRL2, NR1H3, NR2C1, NR4A1, NRBP1, NRBP2, NSMAF, NSMF, NT5C, NT5C2, NUBP2, NUCB1, NUCLEOLIN, NUMA1, NUP188, NUP35, NUP62, NXF1, OAS1, OAZ1, OCIAD2, ODC1, OR51L1, ORC2, ORMDL1, OS9, OSBPL5, OSBPL9, OTUD5, OXA1L, P2RX1, P2RX2, P2RX4, P3H1, P3H3, P4HB, P4HTM, PA2G4, PABPC1, PABPC4, PABPN1, PACS2, PAF1, PALD1, PAM16, PAN2, PAPOLA, PARP6, PAXX, PBX2, PBXIP1, PCBP4, PCCB, PCGF1, PCNX3, PCSK7, PCYT2, PDE1B, PDIA3, PDIA4, PDLIM4, PDLIM7, PDXDC1, PDZD11, PELP1, PER1, PEX1, PEX6, PFDN5, PFDN6, PFKFB4, PFKL, PFKM, PGAP2, PGAP3, PGM3, PHAF1, PHF1, PHF20L1, PHF8, PHGDH, PHIP, PHKG2, PHPT1, PHYHD1, PI4KA, PIAS3, PICK1, PIGO, PIGS, PIH1D1, PIK3CD, PINK1, PIP4P1, PIP5K1A, PITPNA, PITPNM2, PKN1, PKP4, PLAT, PLD2, PLD3, PLK2, PLK3, PLOD2, PLOD3, PLPP5, PLTP, PLXNB2, PLXNB3, PMM1, PMPCA, PNCK, PNKD, PNKP, PNP, PNPLA6, PNPLA7, PNPT1, PODXL, POLD2, POLDIP2, POLG, POLK, POLR1C, POLR2A, POLR2E, POLR2H, POLR3C, POLR3GL, POLRMT, POMGNT1, POMT1, POMT2, POMZP3, POP5, PPAN, PPDPF, PPIA, PPIB, PPIG, PPIH, PPIL2, PPME1, PPOX, PPP1CA, PPP1R12A, PPP1R12B, PPP1R12C, PPP2R2A, PPP2R3B, PPP5C, PPP6R1, PQBP1, PREB, PRKAG1, PRKAR1A, PRKCSH, PRKDC, PRKRA, PRMT2, PRMT5, PRPF18, PRPF31, PRPF38B, PRPF8, PRR14, PRRC2A, PRRG2, PRSS22, PSD4, PSEN1, PSEN2, PSMA1, PSMA4, PSMB10, PSMB4, PSMB8, PSMC1, PSMC2, PSMC3, PSMC4, PSMC5, PSMD13, PSMD2, PSMD4, PSMD8, PSME1, PSME2, PSMG2, PTBP2, PTCH1, PTGES2, PTGES3L, PTGS2, PTMA, PTMS, PTOV1, PTPN13, PTPN18, PTPN21, PTPRA, PTPRF, PTPRM, PTPRS, PWP1, PWWP3A, PYCR2, QARS1, QRICH1, QTRT1, RAB15, RAB24, RAB2B, RAB34, RAB3GAP1, RAB3GAP2, RAB4B, RAB7A, RABGGTA, RACK1, RAD23A, RAD50, RAD52, RAD9A, RAF1, RANBP1, RANGRF, RAPGEF3, RAPGEFL1, RARS2, RASAL3, RASSF4, RBBP7, RBCK1, RBL2, RBM10, RBM25, RBM34, RBM39, RBM6, RBM8A, RBMX, RBPJ, REC8, RECQL4, RELA, RELL2, REX1BD, REXO5, RFC4, RFNG, RGL3, RGS1, RGS2, RHBDF1, RHOC, RIOK1, RIOK3, RIPK1, RIPOR1, RMC1, RNASEH2A, RNF123, RNF126, RNF146, RNF214, RNF215, RNF220, RNF25, RNF31, RNF40, RNF44, RNH1, RNPEPL1, RNPS1, ROBO3, ROGDI, RPL10, RPL10A, RPL11, RPL12, RPL13, RPL13A, RPL17-C18orf32, RPL19, RPL21, RPL23A, RPL29, RPL35, RPL36A, RPL37A, RPL38, RPL4, RPL41, RPL5, RPL7, RPL7A, RPL9, RPLP1, RPP21, RPS10, RPS11, RPS13, RPS15, RPS15A, RPS16, RPS2, RPS21, RPS23, RPS25, RPS26, RPS27A, RPS28, RPS3A, RPS4X, RPS6KA3, RPS6KA4, RPS6KB2, RPS9, RPSA, RPUSD1, RPUSD3, RRAS, RSAD1, RSRP1, RTF2, RTN4, RUFY1, RUNDC3A, RUSC1, RUSF1, RUVBL2, RXRB, S100A13, SAMD4B, SAMHD1, SAP18, SAP25, SAP30BP, SAR1A, SAT2, SBF1, SBNO2, SCARB2, SCARF1, SCRIB, SCYL1, SDR39U1, SEC14L2, SEC16A, SEC24C, SEL1L3, SELENBP1, SELENOH, SELENOS, SELENOW, SELP, SEMA4A, SEPTIN2, SEPTIN4, SERPINE1, SETD5, SETDB1, SETMAR, SF3A2, SF3B1, SF3B2, SFI1, SGCE, SGF29, SGK1, SGSM3, SGTA, SH2B1, SH2D3A, SHARPIN, SHFL, SHISA5, SHKBP1, SHMT2, SHROOM1, SIGMAR1, SIRT2, SIRT3, SIRT5, SIRT6, SIRT7, SKIC2, SKIC3, SLC12A4, SLC1A3, SLC22A17, SLC22A5, SLC25A18, SLC25A25, SLC25A28, SLC25A3, SLC25A35, SLC25A39, SLC27A1, SLC29A2, SLC2A3, SLC2A4RG, SLC33A2, SLC35B1, SLC37A4, SLC38A10, SLC38A7, SLC39A7, SLC3A2, SLC43A1, SLC44A2, SLC44A4, SLC4A11, SLC4A2, SLC50A1, SLC75A1, SLX4, SMARCC2, SMARCD1, SMARCD2, SMARCD3, SMARCE1, SMIM19, SMTN, SNAP23, SNRNP25, SNRNP48, SNRPB, SNX14, SNX15, SNX17, SNX9, SOCS2, SON, SORBS3, SPATA20, SPATA7, SPDEF, SPEG, SPEN, SPG7, SPINT1, SPINT2, SPP1, SPSB3, SPTBN2, SPTLC1, SQSTM1, SRA1, SRPRA, SRRM1, SRRM2, SRRT, SRSF2, SRSF4, SRSF5, SRSF7, SSB, SSH3, STAMBP, STAT1, STAT2, STAT3, STAT5B, STAT6, STING1, STIP1, STMN1, STOML1, STOML2, STRADA, STX10, STX18, STX4, STXBP2, SUGP2, SUGT1, SUN2, SUOX, SUPT5H, SUPT7L, SYMPK, SYNE1, SYNE4, SYNGR2, SYNM, SYTL1, SYVN1, SZT2, TAB3, TACO1, TADA3, TAF1, TAF10, TAF1C, TAF6, TAF8, TAF9, TAFAZZIN, TAGLN, TALDO1, TAMALIN, TAP1, TAP2, TAPBP, TBC1D17, TBC1D20, TBCA, TBCD, TBCE, TBK1, TBPL1, TCF4, TCF7L1, TCP1, TEAD3, TECR, TEFM, TESK1, TESK2, TFE3, TFPT, TGFB1, TGFB1I1, THADA, THAP7, THBS1, THOC1, THOC6, THOP1, TIAL1, TIMM17B, TINAGL1, TJAP1, TJP2, TKFC, TLE5, TLN1, TM7SF2, TM9SF4, TMC6, TMED9, TMEM120A, TMEM126B, TMEM138, TMEM141, TMEM161A, TMEM175, TMEM179B, TMEM184A, TMEM184C, TMEM205, TMEM214, TMEM259, TMEM79, TMEM80, TMEM91, TMEM94, TMSB10, TMSB4X, TNFAIP3, TNFRSF12A, TNFRSF14, TNFRSF1A, TNK1, TNPO2, TNRC6A, TNS1, TNS2, TNS4, TOP2B, TOX4, TPCN1, TPM1, TPM2, TPP1, TPP2, TPRA1, TRA2A, TRABD, TRAPPC3, TRIM2, TRIM22, TRIM28, TRIP10, TRMT1, TRMT1L, TRNAU1AP, TRPM4, TRPM8, TRPT1, TRPV4, TRPV6, TSC2, TSEN2, TSEN54, TSPAN1, TSPYL2, TSTD1, TTC5, TTC8, TTLL3, TUBA1A, TUBE1, TUBG1, TUBG2, TUBGCP2, TUFM, TXNIP, TXNRD2, TYK2, U2AF1L4, U2AF2, UBA3, UBA5, UBA7, UBE2D2, UBE2M, UBE2Q1, UBE3A, UBQLN1, UBXN1, UBXN11, UBXN4, UCHL1, UCKL1, UFC1, ULK3, UNC119, UNC45A, UPF3A, UQCRH, URGCP-MRPS24, USE1, USF1, USF2, USP11, USP21, USP34, USP40, USP5, USP7, VAMP1, VCP, VDAC2, VEGFB, VIM, VIPR1, VLDLR, VPS13B, VPS28, VPS39, VPS45, VPS51, VPS52, VPS53, VRK3, WBP1, WDR11, WDR13, WDR18, WDR33, WDR43, WDR45, WDR48, WDR55, WDR6, WDR73, WDR74, WDR83, WDR91, WHR1, WNK4, WSB1, XAB2, XPNPEP1, XPO1, XPOT, YBX3, YIF1A, YIF1B, YIPF2, YIPF3, YKT6, YPEL3, YTHDC1, YWHAB, ZBTB10, ZBTB17, ZC3H11A, ZC3H14, ZDHHC5, ZDHHC6, ZFAND1, ZFAND2B, ZFPL1, ZFTRAF1, ZFYVE19, ZMYM2, ZMYND15, ZNF154, ZNF20, ZNF263, ZNF335, ZNF384, ZNF608, ZNF653, ZNF688, ZNF75A, ZNF783, ZSWIM8, ZWINT

Column: 40246_2023_545_MOESM4_ESM.xlsx-F_SE_sigEvents-Unnamed_1; 40246_2023_545_MOESM4_ESM.xlsx-F_SE_sigEvents-Unnamed_2
Genes (193): ABCC10, ACKR3, ACO1, ACSM1, AFG3L2, AKAP8L, ANKRD10, ANO7, ANPEP, ANXA5, APOL4, APTX, ARHGAP6, ARL16, ARMC1, ARPC2, ASL, ASRGL1, ATP10D, ATP6V0A1, B3GALNT2, BAZ1B, BBS9, BPGM, BRD4, CALCOCO2, CBLB, CCAR1, CCDC7, CD44, CD99, CFAP90, CHRM1, CLSTN3, CMTM7, COPS7B, CPNE4, CSNK1D, CTBP2, CXXC1, DDX19A, DDX59, DENND6B, DGUOK, DIPK2B, DMKN, DNAJC9, DOCK5, DOP1A, DUOXA1, DYSF, ECHDC2, ENTPD6, ERMARD, ERO1B, ERP29, F3, FAM53C, FES, FNBP1, FSTL1, GABRE, GLUD1, GPATCH4, GPKOW, GSPT1, GSTT2B, HACL1, HECTD2, HEXD, HM13, HNRNPDL, IL15RA, IL17RE, INVS, ITGAV, IVD, KAT2A, KAT5, KLC1, KLK2, KLK3, KRT8, KTN1, KYAT3, LAPTM5, LARGE1, LGALS3BP, LIMS2, LMAN2L, LRRC24, LRRFIP1, LTBP4, MALT1, MICAL1, MIGA2, MLPH, MME, MRPL21, MT1G, MTSS2, NCAPD3, NCOR2, NDRG1, NFIX, NPM1, NPNT, NQO2, NSDHL, NT5DC1, OS9, PALLD, PARG, PCDH7, PDE9A, PDLIM7, PFKL, PHPT1, PHYKPL, PICK1, PIGF, PKP4, PMEPA1, POM121, POP4, PPARA, PPIE, PPP3CA, PRIM2, PRKCSH, PRPF3, PTPN21, PTS, PYROXD2, R3HDM2, RABGAP1, RBM38, RBM47, RPLP1, RPS14, RPS24, RPS3, RRAGB, SDHAF4, SENP5, SLC14A1, SLC35B3, SLC39A6, SLCO2A1, SLIT2, SMARCC2, SOS2, SPG7, SPINDOC, SPRED2, SREBF2, SRRM2, SRSF11, SRSF4, STX12, SUGP2, TAF8, TAPBP, TBCB, TFAP2A, TMEM161A, TNFSF13, TOMM7, TOP6BL, TOR2A, TPM1, TPM2, TRIM24, TSC1, TSPOAP1, TTC3, UBE2J2, UBTF, UCKL1, UHRF2, UQCRH, VDAC3, WBP1, WBP2, WDR44, YBEY, ZCCHC4, ZDHHC20, ZNF2, ZNF577, ZNF707, ZNF761, ZNF827
